Paper: PMC10676450
Gene lists read by software from the paper's tables and supplementary files (Rummagene). Names were converted to human gene symbols, whatever the organism studied; row order is not kept.

Column: v319.xml-Table_1-Gene
Genes (10): KIF23, RASEF, QRSL1, B4GALNT1, CNTN5, NIN, ZP4, VWA5B1, PLEK2, OXGR1
